Paper: PMC5391298
Source: Rummagene, which extracts columns of genes from supplementary tables. Genes are given as human symbols even where the study used another organism, and not in the table's order.

Column: v1.xml-Table_2-Nearest_Gene
Genes (9): ZFPM1 CDC45 LDLRAD3 METTL1 ATXN7L1 SERPINB6 EPPK1 PCSK6 DUOX1

Column: v1.xml-Table_3-Unnamed_1
Genes (9): CCL5 CXCR6 METTL1 POSTN ALOX15 LDLRAD3 CTSC ATXN7L1 GJA4
